Gene lists read by software from the paper's tables and supplementary files (Rummagene). Names were converted to human gene symbols, whatever the organism studied; row order is not kept.

Genes (49): ABCB1, ABCG2, ACE, ADAMTS1, ADH1C, ADRA2C, ADRB2, AHR, ALDH1A1, ALK, ALOX5, BCR, BRCA1, C8orf34, CEP72, CES1, COL22A1, COMT, CYP2A6, CYP2B6, CYP2D6, CYP2E1, CYP3A4, CYP4F2, DYNC2H1, EGFR, ERBB2, F5, FCGR3A, GNB3, HAS3, HMGCR, IFNL3, ITPA, NEDD4L, NRAS, OPRM1, PTGIS, RYR1, SCN1A, SCN5A, SEMA3C, SLC19A1, SLC28A3, SLCO1B1, SOD2, SULT1A1, TANC1, TYMS
Column: tpj201677x4.xlsx-Table_S5_Data-Gene
Caption: Click here for additional data file

Genes (120): ABCB1, ABCC3, ABCC4, ABCG2, ABL1, ACE, ACYP2, ADAMTS1, ADCY9, ADD1, ADH1A, ADH1B, ADH1C, ADORA2A, ADRA2C, ADRB1, ADRB2, AHR, ALDH1A1, ALK, ALOX5, ANKK1, APOE, ATIC, BCR, BRAF, BRCA1, C11orf65, C8orf34, CALU, CBR3, CEP72, CES1, CETP, CFTR, COL22A1, COMT, COQ2, CRHR1, CRHR2, CYP1A2, CYP2A6, CYP2B6, CYP2C19, CYP2C8, CYP2C9, CYP2D6, CYP2E1, CYP2J2, CYP3A4, CYP3A5, CYP4F2, DPYD, DRD2, DYNC2H1, EGF, EGFR, EPHX1, ERBB2, ERCC1, F5, FCGR3A, FDPS, FKBP5, GGCX, GNB3, GP1BA, GRIK4, GSTP1, GSTT1, HAS3, HMGCR, HTR1A, HTR2A, IFNL3, ITPA, KCNH2, KCNJ11, KIT, KRAS, LTC4S, MTHFR, MTRR, NAT2, NEDD4L, NQO1, NR1I2, NRAS, NUDT15, OPRM1, P2RY1, P2RY12, PRKCA, PTGIS, PTGS1, PTGS2, RYR1, SCN1A, SCN5A, SEMA3C, SLC19A1, SLC22A1, SLC28A3, SLC47A2, SLCO1B1, SOD2, SULT1A1, TANC1, TCF7L2, TMEM43, TP53, TPMT, TXNRD2, TYMS, UMPS, VDR, VKORC1, XPC, XRCC1, YEATS4
Column: tpj201677x2.xlsx-Table_S2_Data-gene; tpj201677x3.xlsx-Table_S3_Data-gene
Caption: Click here for additional data file

Genes (118): ABCB1, ABCC3, ABCC4, ABCG2, ABL1, ACE, ACYP2, ADAMTS1, ADCY9, ADD1, ADH1A, ADH1B, ADH1C, ADORA2A, ADRA2C, ADRB1, ADRB2, AHR, ALDH1A1, ALK, ALOX5, ANKK1, APOE, ATIC, BCR, BRAF, BRCA1, C11orf65, C8orf34, CALU, CBR3, CEP72, CES1, CETP, CFTR, COL22A1, COMT, COQ2, CRHR1, CRHR2, CYP1A2, CYP2A6, CYP2B6, CYP2C19, CYP2C8, CYP2C9, CYP2D6, CYP2E1, CYP2J2, CYP3A4, CYP3A5, CYP4F2, DPYD, DRD2, DYNC2H1, EGF, EGFR, EPHX1, ERBB2, ERCC1, F5, FCGR3A, FDPS, FKBP5, GGCX, GNB3, GP1BA, GRIK4, GSTP1, HAS3, HMGCR, HTR1A, HTR2A, IFNL3, ITPA, KCNH2, KCNJ11, KIT, KRAS, LTC4S, MTHFR, MTRR, NAT2, NEDD4L, NQO1, NR1I2, NRAS, NUDT15, OPRM1, P2RY1, P2RY12, PRKCA, PTGIS, PTGS1, PTGS2, RYR1, SCN1A, SCN5A, SEMA3C, SLC19A1, SLC22A1, SLC28A3, SLC47A2, SLCO1B1, SULT1A1, TANC1, TCF7L2, TMEM43, TP53, TPMT, TXNRD2, TYMS, UMPS, VDR, VKORC1, XPC, XRCC1, YEATS4
Column: tpj201677x2.xlsx-Table_S2_Data-ensembl_gene_id; tpj201677x3.xlsx-Table_S3_Data-ensembl_gene_id
Caption: Click here for additional data file

Genes (23): ABCG2, ADCY9, ADH1B, ADH1C, ALK, ANKK1, BRAF, CFTR, COL22A1, CYP1A2, CYP2D6, CYP2E1, CYP3A4, CYP3A5, ERCC1, F5, GRIK4, GSTP1, IFNL3, P2RY1, PTGS1, TCF7L2, TXNRD2
Column: tpj201677a.nxml--Gene
Caption: pharmacogenomic variants (pairwise FST>0.5 for one or more continental comparison, Supplementary Figure 5 and **Table 1**)  Pharmacogenes containing highly differentiated genetic variants. Twenty-three genes showed at least one variant that had FST values of greater than or equal to 0.5 for one or more super-population comparison (bolded values). These genes are important for various drug classes, with the table presenting the highest mean FST variant for each of these genesABCG2ADCY9ADH1BADH1CALKANKK1BRAFCFTRCOL22A1CYP1A2CYP2D6CYP2E1CYP3A4CYP3A5ERCC1F5GRIK4GSTP1IFNL3P2RY1PTGS1TCF7L2TXNRD2

Paper: PMC5817389
